Source: Rummagene, which extracts columns of genes from supplementary tables. Genes are given as human symbols even where the study used another organism, and not in the table's order.

Genes (19): ACTB, GAPDH, HPRT1, ITGA2, ITGA3, ITGA4, ITGA5, ITGA6, ITGA7, ITGA8, ITGAL, ITGAM, ITGAV, ITGB1, ITGB2, ITGB3, ITGB4, ITGB5, RPL13A
Column: NIHMS392548-supplement-supplement_1.pdf-21-ITGA1
Caption: decreased in 2D live cell tracking experiments with the TNCEGFL cells migrating the slowest (**Figure S1**)

Paper: PMC3519964
